Paper: PMC9947452
Gene lists read by software from the paper's tables and supplementary files (Rummagene). Names were converted to human gene symbols, whatever the organism studied; row order is not kept.

Column: 11356_2023_Article_25266.nxml--Symbols
Caption: Table **3**  Correlation matrixCO2POVURBODAGELAWPGEGINF
Genes (6): AQP1 PODXL2 CBLIF CCDC80 JUP UTP25

Column: 11356_2023_Article_25266.nxml--Variables
Caption: Table **3**  Correlation matrixCO2POVURBODAGELAWPGEGINF
Genes (5): C2 CCDC80 PODXL2 JUP CBLIF
